Source: Rummagene, which extracts columns of genes from supplementary tables. Genes are given as human symbols even where the study used another organism, and not in the table's order.

Genes (10): ADCY5 COBLL1 DAGLB GRB14 IRS1 KDELR2 PCSK1 PROX1 SLC30A8 ZNF12
Column: 41467_2020_19366_MOESM14_ESM.xlsx-Sheet1-Supplementary_Data_10_Whole_blood_RNA_expression_data_for_known_and_novel_genes_with_evidence_of_sex_heterogeneity
Caption: = 0.93, IRS1 (Psex = 0.16), or genes within other explored loci (Supplementary Data **10**)  Supplementary Data 10

Genes (7): HMG20A IGF1R NFATC3 PDE6C RGS17 ZBTB38 ZNF12
Column: 41467_2020_Article_19366.nxml--Nearest_gene; 41467_2020_19366_MOESM8_ESM.xlsx-Sheet1-Unnamed_3
Caption: We detected a sex-dimorphic effect on higher FI levels within the first intron of ZNF**1**  Novel genetic loci exerting genome-wide significant sex-dimorphic or sex-homogeneous effects on FI/FG in individuals without diabetesZNF12ZBTB38MANBA, UBE2D3RGS17PDE6CHMG20AIGF1RNFATC3

Genes (19): ADCY5 ARAP1 CRY2 DGKB ELP1 FADS2 FOXA2 FTO G6PC2 IGF1 IRS1 PCSK1 PPP1R3B PROX1 RGS17 RREB1 SLC30A8 TCF7L2 ZNF12
Column: 41467_2020_19366_MOESM15_ESM.xlsx-ST11A-Unnamed_5
Caption: Supplementary Data 11

Genes (63): ANAPC5 AP1G2 ARAP1 ATG16L2 BABAM2 BEST1 CAMKK2 CAST CDKN2B COBLL1 CRY2 CTNNAL1 DAGLB DHRS9 EIF3H ELL2 ELP1 FADS1 FADS2 FADS3 FBXO5 FCHSD2 FTH1 FTO GLRX GRB14 HACD2 IGF1 INTS15 IRS1 KDELR2 KDM2B LYPLAL1 MED30 MFHAS1 MRPL33 MYLK NOSTRIN ORAI1 P2RX4 PDE2A PDIA5 PHF21A PPP1R3B RAC1 RAD21 RBKS RGS17 RHOBTB3 RIOK1 RNF34 SEC22A SLC35C1 SLC49A4 SMYD2 SSR1 STARD10 TCF7L2 THTPA TNKS UTP23 VTI1A ZNF12
Column: 41467_2020_19366_MOESM15_ESM.xlsx-ST11C_MolOBB-Unnamed_1
Caption: Supplementary Data 11

Genes (177): AARD ABCB11 ABITRAM ACTL7A ACTL7B ADCY5 AKTIP ARAP1 ASCL1 ATG16L2 BABAM2 BEST1 BMP6 C1GALT1 CAGE1 CAST CCDC121 CDKN2A CDKN2B CDX2 CERS6 CHD9 CHST1 CLPB COBLL1 CPSF7 CREB3L1 CRY2 CTNNAL1 CYB561A3 CYTH3 DAGLA DAGLB DDB1 DGKB DGKZ DHRS9 DMRTA1 DNAJC5G DSP EIF2B4 EIF3H ELL2 ELP1 EPB41L4B EPRS1 ERAP2 ERI1 FADS1 FADS2 FADS3 FBXO5 FCHSD2 FEN1 FLT1 FLT3 FNDC4 FOLR2 FOSL2 FOXA2 FRRS1L FTH1 FTO G6PC2 GCKR GLRX GPN1 GPR85 GRB14 GRID2IP GSX1 GTF3A GTF3C2 HACD2 IFT172 IGF1 INCENP INPPL1 INTS15 IRS1 KDELR2 KRTCAP3 LARGE2 LNX2 LRP2 LYPLAL1 MAPK8IP1 MED30 MFHAS1 MPV17 MRPL33 MTAP MTIF3 MTRF1L MYCT1 MYLK MYRF NOSTRIN NRBP1 NUP37 P2RY2 PAH PAN3 PARPBP PCSK1 PDE2A PDIA5 PDX1 PEX16 PHF21A PHOX2A PLB1 PMCH POLR1D PPM1G PPP1R3B PROX1 PTPN14 PTPN3 RAB3IL1 RAC1 RAD21 RBKS RBL2 RGS17 RHOBTB3 RIOK1 RPGRIP1L RREB1 SAMTOR SAXO4 SCGB1D1 SCGB1D2 SCGB1D4 SCGB2A1 SCGB2A2 SCN3A SEC22A SEMA5B SLC30A10 SLC30A3 SLC30A8 SLC35C1 SLC38A11 SLC49A4 SLC4A1AP SMYD2 SNRNP48 SNX17 SPATA31H1 SPC25 SSR1 SSTR4 STARD10 SUPT7L SYNE1 SYT7 TCF7L2 THBD TKFC TMEM138 TMEM168 TMEM216 TMEM245 TMEM258 TNKS TRIM54 UCN URAD UTP23 VIP VTI1A WASHC3 ZDHHC4 ZNF12 ZNF512 ZNF513
Column: 41467_2020_19366_MOESM15_ESM.xlsx-ST11E_ASAP-Unnamed_2
Caption: Supplementary Data 11

Genes (30): AGBL5 AIMP2 ARAP1 CRY2 EIF2B4 EMILIN1 ERAP1 GPN1 GTF3C2 KHK MDK MSRA NRBP1 PCSK1 PEX16 PMCH PPM1G PREB RGS17 SCGB1A1 SLC15A3 SLC35C1 SLC38A11 SLC5A6 SPATA9 TP53I11 TRIM54 TSPAN18 VIP ZDHHC6
Column: 41467_2020_19366_MOESM15_ESM.xlsx-ST11G_MuTHER-Unnamed_2
Caption: Supplementary Data 11

Genes (34): ADCY5 ADRA2A AMT ARAP1 CDKAL1 CDKN2B CRY2 DNLZ ELP1 FADS1 FOXA2 G6PC2 GCK GCKR GIPR GLIS3 GLS2 GRB10 IGF2BP2 KL MADD MTNR1B P2RX2 PCSK1 PDX1 PPP1R3B PROX1 RREB1 SLC2A2 SLC30A8 TCF7L2 TOP1 WARS1 ZBED3
Column: 41467_2020_19366_MOESM6_ESM.xlsx-Sheet1-Unnamed_3
Caption: the sex-dimorphic meta-analysis, we allowed for heterogeneity in allelic effects between women and men (**2**)  Supplementary Data 2

Genes (16): ARL15 FAM13A FTO GCKR HIP1 IGF1 IRS1 LYPLAL1 MAP3K19 PDGFC PEPD PPARG PPP1R3B RSPO3 TCF7L2 TET2
Column: 41467_2020_19366_MOESM7_ESM.xlsx-Sheet1-Unnamed_3
Caption: We obtained FG/FI sex-specific results for up to 7**3**  Supplementary Data 3

Genes (6): HMG20A IGF1R NFATC3 PDE6C RGS17 ZBTB38
Column: 41467_2020_19366_MOESM9_ESM.xlsx-Sheet1-Unnamed_3
Caption: FG in a previously published meta-analysis likely due to smaller sample sizes (Supplementary Data **5**)  Supplementary Data 5

Paper: PMC7785747
